Paper: PMC9459252
Gene lists read by software from the paper's tables and supplementary files (Rummagene). Names were converted to human gene symbols, whatever the organism studied; row order is not kept.

Column: CAS-113-3071-s005.xlsx-Different_Gene-Unnamed_1
Caption: 639 upregulated genes and 1473 downregulated genes in tumor tissues (supplementary excel file Table **S5**)  Table S5  Click here for additional data file
Genes (2041): CCDC3 OLFM1 TPR TRO CERS4 ITGAL FABP6 PRDM6 BRI3BP B4GAT1 PNMA2 SLC43A1 CCDC80 DOCK1 MS4A7 MKI67 MRPL12 G0S2 CLSTN2 ACTG2 ZNF737 CORO1C PLA1A ST3GAL2 ESM1 SYNE4 CNTN1 SEC14L1 SH2B3 NPIPA7 GPC4 CCDC138 PDGFC ABCA6 PTN CCND2 CFL2 CCL3 ACTR2 CRTAC1 MXRA5 PRUNE2 DLGAP5 MNDA RUNX3 ARHGAP9 EFHD1 PRXL2C FAM110D LTBP3 PGM5 COL8A2 RELL1 ZEB1 SEMA6D RFTN1 LTB CALML3 GJA5 PODN P2RY8 TMEM176A CYTH4 LRP1 SELP PIP4P2 ADAP2 PDZK1IP1 EMILIN1 SEPTIN8 RHOBTB3 STAT5B TDRD6 NCAPH CSGALNACT1 RNF180 FILIP1L CDCA8 MXRA8 ICAM1 EGR1 FKBP4 PPP1R16B COL6A1 MN1 RAB3IP ZFR SLC6A8 PAFAH1B1 FIBIN INHBB SPICE1 CYYR1 CYP2U1 CCNA2 GFPT2 SGCD PRPF40A NME1 USP36 CLIC5 A2M EDARADD SPOPL SPARCL1 RFLNB GLIS2 FAM149A KCNN3 SNURF CD93 MPDZ THRA CHST15 EXO1 CPSF3 ITM2A ADAM19 C1QTNF5 RAB27A CLIC4 AKAP12 SPARC CSRP1 EBF3 SNX29 RFX2 SPOCK2 TIGD2 SPCS3 KCNH2 TMT1A CCNG2 C11orf96 EFNA4 GYPC APH1B PFKFB4 EXPH5 CENPH AMY1B CYB5D1 CCL4 DARS2 CPXM2 SMOC2 FAT3 NFASC DLC1 UQCC3 SKA3 SLC7A2 KLF9 OLFML1 ORC5 SLCO2B1 SFRP2 TM6SF1 PODXL PTP4A1 TSPAN8 EFNA1 HLA-DPB1 MCAM IFFO1 GRB10 UTP25 C2CD4B PSAP CDC20 L1CAM JAML SLC8A1 S1PR3 LAYN DCAF13 RCAN2 NR3C1 POLK PCDH9 EVA1C ROCK2 NR4A1 CHAC2 HAUS8 DNAJB6 CTNNAL1 HBB MST1R GEM PYGB TSPAN4 TRIM7 SACS ZBTB46 STXBP6 DPYSL2 SVEP1 ANP32E AMMECR1 GTF2IRD2B CASQ2 RBP4 CEMIP SBSPON NDC1 FZD1 GIMAP1 MPEG1 PIMREG EPHA3 CPED1 SP100 CFD PDLIM3 PRRT2 CCL21 PXDN RUNX1T1 NRN1 CCNJL BUB1 GPR155 AAGAB PPFIBP1 CCL3L1 GPR65 CD2AP PGD KDF1 RAB25 NMT2 SLC6A14 NR2C1 CDR2 SDCBP HMMR CFI VIM NUP62CL TRAF3IP3 ZMAT1 LCP2 CXCL3 SYNPO2 FAHD2B DIAPH3 KIF26B MYB MYO1C CHL1 TGFBI CKMT1B SSPN FBN1 POC1A TMEM132A GADD45B ATP10B DSE SGO2 PRKAR2B PDPN TBL1XR1 CACYBP TUBB6 NCS1 CDC6 MCM2 STX2 OSBPL10 SOX6 LIFR ADCY9 SPRY1 SERTAD1 ESYT2 MTBP NABP1 C1orf54 NPIPA1 ITGB2 TFAP2A TAOK1 CCDC186 MCL1 PCDHGB2 EEF1A1 IL6R THEM6 ENG PCDHGA11 F12 PPP3CB PCOLCE2 PPP2R2B TBC1D1 BACE1 FSAF1 RBFOX3 FBLN1 PER2 CENPN DEPDC1 NRG4 SINHCAF LAMA2 GPX3 PPP1R3G DYSF ACVRL1 TSC22D3 CDC45 CERS6 IKZF1 MRPL42 NCOA7 TM4SF18 FLNC GIMAP6 CBX7 PNMA1 APOD NBEA FAM162B EPRS1 NDUFAF5 GAS1 NRIP1 IL11RA OAF SLC25A25 CNRIP1 GADD45G PEAR1 SLC38A5 MICOS10-NBL1 ETV1 CYP2R1 AFAP1L2 TMEM88 KLF13 ID2 PSENEN OLA1 TRPV2 ESRP1 MUSTN1 GIMAP8 AGO3 SORBS2 KHDRBS3 HDC GNG2 OCIAD2 BMERB1 STYXL1 CENPW CD248 RDX SIX4 HLF P2RX1 PCDHGA9 PKIG PDE4B PRRX1 RGS3 FIRRM CPAMD8 CDH11 PAXBP1 COA6 MEOX1 AMY2A SHANK3 DOCK11 PLA2G12A GAS6 TLR4 MPHOSPH6 GCNT3 MAP1B DACT1 RPL35A TCEAL7 CA9 MZT2A DUSP2 NAV1 CEBPD GATA2 EPAS1 ITGA4 FGF13 SERPINE2 SASS6 CLMP LAMP1 SMAD7 ACTC1 TNC PDE2A COPG2 ABCB1 ITGA8 CAV1 TSPAN2 ZNF385B STX6 TMEM182 SGTB CKS2 BUB1B CTSK PLEKHO1 FKBP9 SOX18 KDM5B CCNYL1 UHMK1 PDK1 PCDHA13 PCLAF CYP4F8 RBM3 PLPP3 CDH3 PLEKHA4 HSPA2 GATA5 IRAK3 TAL1 TUSC2 WDR86 C1orf53 TARP BCL2L11 ESAM PALLD JAM2 TRPC1 HSPB8 SPON2 NLN EIF4A1 ASRGL1 GPC6 LSM7 SHE STMN3 C1orf162 SH3KBP1 WWTR1 TIPE3 TAMALIN EYA4 LCK KLRC4-KLRK1 ECSCR MAD2L1 ADAMTSL3 XAF1 TAGLN HARS2 AURKA RGS2 GINS3 LAMB2 LAIR1 KLF15 TPM1 HSPB7 PAX9 RACGAP1 SLC24A3 THOC2 ADRA2A QKI MLLT10 GASK1B ATF3 ILK ZNF605 TSHZ2 NFATC2 MEX3A CD34 ZRANB1 VASN STARD13 TCEAL2 ANXA1 PGAM5 SEMA3C TFE3 TCF21 CCNB1 CYS1 NCAM1 PPM1K ADAMTS9 CENPE INTS13 MFGE8 ARHGAP29 GAL3ST4 FBXO11 FAM110B SERPINF1 AQP1 IER2 BCL2 MRGPRF CDCP1 CCDC88A ANXA6 ROBO3 SLA LEPR PDE7B FN1 NBPF26 SAMD4A PAPPA MXRA7 MRS2 PLK2 UBE2T PHKA1 MZT2B CDH23 PRIM1 KLHDC1 LCORL PATJ SERPINB9 VWF PCDHGC3 GULP1 FDFT1 CHRNA5 PAM TMSB15B NUDT1 ENO1 SEPTIN6 CPA3 LIX1L SYNPO DCTPP1 NCOR2 NME1-NME2 SVIL TCF7L1 HLA-F MMP10 NRROS PARP11 JUNB WDR12 IGF1 UGGT1 REV3L ZBTB4 CD46 NDEL1 RAB31 RHOJ NUDT5 VGLL3 IGFBP4 PHF6 ITK EPB41L2 CD44 ID3 GPRC5B MYL11 PKD2 CCL17 MMP19 RPP40 CALHM2 CCDC152 KIAA0408 ZFP36 KIF20B MEF2C TUB AFF3 CES1 TXNDC9 MASP1 HLA-DMA FANCI TARBP2 FRMD4A PRSS8 MYEOV ATP5MJ MRC2 STK40 SEPTIN4 MSH2 GIMAP7 NRBF2 WSB1 TRAM2 GTF2IRD2 ZBTB20 WNT2B MRPS5 CPSF2 NPIPA8 PDGFRB E2F7 CCDC69 ATP1A2 FAM241B PARM1 PRR5L TMEM100 RPL31 CTNNBIP1 LRRC8A PRIM2 SLMAP VCAM1 LRRC70 HJURP SETD2 NBPF19 PLAC8 CD69 C16orf89 TMOD2 MYOC SPEG BCL6B PCDHA10 AP1S2 PFKFB2 CHEK1 RAD54B CAVIN1 DKK3 TCEAL6 RHOB ACTL6A NAT14 POLB GRHL2 LRP8 TOX2 FAM229B MGLL KCNE4 AGPAT5 JPH2 CHST3 AHNAK CSE1L SFMBT1 DOCK2 FOXF1 LPIN2 ZC3H11B H3-3B EMSY ZFTA ARHGEF37 MAP3K3 SEMA3D ING5 COL5A1 PLK3 ACTA2 CCDC50 CKMT2 KLHL9 RAMP3 MSI2 NBPF14 SOX17 PCDHGB3 CCL5 LY6K DNM1 HMGB3 PPP1R14A FAM241A THADA CYTL1 ENTPD1 PGK1 CDC25C TPST1 KIF4A ENPP2 DCUN1D3 GPD2 SORD IL1B ROR2 PIP4K2A FNBP1L SACK1A S1PR2 TPSAB1 SLC43A3 DDIAS PGR HBG2 PAIP1 EDN1 AURKB APOLD1 BHLHE22 S100B PCDHAC2 GGTA1 CCDC167 JAK2 GPSM2 PDGFRA TMEM245 COL18A1 HLA-DRB3 RAP1B ARHGAP11B EVI2A DSTN TSHZ3 CKS1B GIPC1 SRF RTN4 RASA4B NTRK3 WDR3 HEXA GAB3 HENMT1 ELMO1 LYVE1 MPRIP MEF2D AMOTL1 PTPRR AKT3 SBNO1 CTPS2 HSPA12B C1QTNF2 CCL8 ACACB FSTL1 CORO1A CD83 STAG3 MTURN TPSB2 BEND3 NR4A3 NOTCH4 RASGRP2 CD74 SOD2 PILRA FEN1 TCF4 TIFA PER1 FAM171A1 CELF6 TCN1 PSME4 RELN LY75-CD302 LCN2 STAB1 FERMT2 HSDL2 SIKE1 SHMT2 EDNRB CA4 REEP1 DNAJA1 CALCOCO2 HOOK1 TTK NUSAP1 NFIB ASPA TENT5A AMY2B RITA1 TDRD5 AGPS TSPYL2 HACD2 UACA NPIPA2 PRORP RAB9B ECM2 C3orf70 CD59 HACD4 SRPK1 S100A10 GJB2 SAPCD2 ITGA9 NOVA1 SNCA EBF1 KPNA2 SKAP2 PHF19 LRRK2 PPP1R1C SPAG4 TMEM220 SLCO2A1 RGCC RAB3GAP2 PTPRC LMCD1 NEURL1B TPM2 HDAC9 THBS1 WDHD1 PCDHA12 MANEAL FRZB CAMK2N1 HLA-DRB1 MAP3K14 POLR2G LMO3 GMFG DOCK10 CLMN THSD7A DNAAF9 NSD2 ERG ARMCX1 SELENOP PSMD14 MYLK CCL14 TSC22D1 ZNF606 MCM10 TMEM150C CADM3 CPEB2 NBL1 VASH1 PAPSS2 PPP1R14D GALNT7 FLI1 EHD1 ACTB ISL1 HIF3A DAAM2 CPEB1 TMCC3 AGL NPR2 DPT ANKH DBNDD2 TSR1 BNC2 C1S C7 RBIS FYB1 SEMA3A SERPINA3 PRC1 SEPSECS PALD1 DBF4 EMP3 SRD5A1 ADH1B JDP2 ZNF644 RGS11 FBLN2 SHCBP1 EBP LGALS1 HSPB6 RPS14 CD99 GATA6 OLFML2A PTGER2 AOC3 STARD9 VTA1 CPVL HEPH DEPDC1B LILRB2 LRRFIP1 HSPA8 CKAP2 ZZEF1 ZC3H8 TTC28 CSRNP1 CEP70 GAS7 FLT1 KIF23 MFAP4 TP63 PELI2 GRAMD1A MNX1 CALCRL EDNRA PCDHA6 NACAD DNASE1L3 IL6ST MBNL1 P2RY14 EEPD1 MIS18A NUPR2 PCDHGA10 UQCRH NFXL1 GNG12 SMIM10 MUC4 TENT5B CIAO2A COL6A3 GJC1 GSN PCOLCE PCNA FBLN5 PLP1 DDAH2 CD48 SLC39A14 TNS1 EHF PCDHA7 SCARA5 TAC1 CMYA5 ANKRD35 SH3RF3 ZDHHC20 NUP37 CEACAM7 NAA25 IL33 ITPKB RUMY4 CCN5 KIF4B ADA2 RRN3 GBP1 PCDHGA8 ANTXR1 ACKR4 GINS2 HBA1 CCL3L3 SNX5 KLRK1 PUS7L SLC39A4 CNN1 GPAT3 NFIA EPHA7 CPNE3 BLVRA DIXDC1 IGDCC4 RASL12 VEGFD RCC1 THBD GALNT3 CENPA KLF2 RUMY3 GRK5 LDLR IFITM2 CRTAP FAT4 CLIP3 BTNL9 ARHGAP11A GFUS PCDHA5 DAB2 PSD3 GLDN MAN1A1 SELE ICMT RNGTT DES GALE PTGER3 MAP7D3 SYNE3 TNS2 OXSM FEZ1 MT2A MSRB3 SERPINB3 CSGALNACT2 BTG2 NCAPG ATP2B4 FZD8 CDC42EP2 ARHGAP6 ATP8B2 ADAMTS4 AEBP1 ARID5A ESR1 WFDC1 ABCA3 LRRC32 SLIT3 CCDC71L FAM107A CEP68 SLC35G1 NDNF CELF2 PAQR8 ZNF726 HDGFL3 MTF2 HSBP1 AOX1 MPP1 CENPM DACT3 MAMDC2 KDM3A SCHIP1 RASA4 FADS3 UQCC2 TACC3 MYCBP PPAT CLEC3B WARS1 TMEM176B RADX AMPH SHISAL1 IGSF10 NR1H3 SYDE1 SMC2 NTAQ1 OBSL1 SEMA3E TCN2 POSTN TIMELESS ZMYND8 ALOX5AP COL21A1 SFRP1 LRRC8D APOL4 ECE2 GEMIN6 FHL1 PHLDB1 TNFAIP3 ATP8B4 CYSTM1 STIL RPS6KA2 HAND2 PLK4 JUND RUVBL1 MGP RBP7 TMOD1 RBPMS2 VSIR ZWINT KL GABRE RTL8C C1QTNF7 CXCL2 KCTD12 YME1L1 AMACR FAM228B ERO1A ASPM TPM4 AREG NECTIN3 ABL1 SLC25A27 ITPKC HS6ST2 COL1A1 OSR1 MEGF6 CLU SETBP1 RGS7BP MYH11 MAP3K20 F8 GPS2 ANKDD1A SOX4 FCGRT HSD17B1 H4C11 SLFN11 HBG1 FNIP2 PALM SPTBN1 MYH10 FZD7 MACC1 ACKR1 ADAM33 DCN SMARCA2 LAT2 TRIP13 DST CD53 E2F5 CLDN11 LUM NIBAN1 PCDHGA5 TMEM87B ZNF423 PAICS VSTM4 CYB5D2 UCHL5 HTRA3 PTPRS SOCS2 RARRES2 PSMA4 POLR1B CEP152 RAB11FIP2 GDPD2 CACNA1H LTBP4 GPR183 PRSS23 EGR3 RERGL LYRM1 FNBP1 RUNDC3B ARHGAP28 ADARB1 PTGS1 LDB2 TROAP PLEK LATS2 ZDBF2 ALDH1B1 NLRC5 NXF1 CCL2 TACR1 PEX11A AXL MROH1 KIFC1 ANTXR2 CHSY1 KCNAB1 NES SLC11A2 KBTBD11 LOC728392 CREM FAM43A ANLN ITGB3BP KCTD20 CENPF NFATC1 MZT1 ZMYM4 CRY2 SELENOI LST1 MTHFR PTGIS PCIF1 PPP1R14C PCDHA8 CDKN3 HDAC4 PLCL1 MYOM1 EMP1 SOCS3 PTPRB CDK5 COXFA4L3 NEK2 GLIPR1 VSIG4 ADH1C C4A RASSF8 C4orf46 PHTF2 CROT TRIB1 CDCA2 CX3CL1 PCDHGA7 MRPL13 NBPF10 SIX1 KNL1 PECAM1 AKIRIN1 ZEB2 SH3BP5 SAMD12 NTM PARPBP NOSTRIN BDKRB2 SLC2A3 RASIP1 DENND1B C3 CPM DUS4L HSPA12A SYNC HSPA14 DCUN1D1 CKB PCDHGB6 SPAG5 EIF6 SMAD6 OGN PLAC9 CD200 PLXDC1 PCDHGB7 CD99L2 NBPF9 ERG28 SDHC CLCN3 TET2 SELENOM PDLIM4 FGFR1 FANCB CXCR2 S1PR1 PLAUR LGMN NEXN HSD11B1 TMEM177 QSER1 NALF1 RBP1 CENPK ANXA5 ATP11B BMX PCSK5 TFAM MARVELD2 PTCH1 AMY1C TDRD10 CAVIN2 GNG7 TLL1 ARHGAP26 IGFBP6 CCNE1 HLA-DRB4 IL6 CP SKP2 TNFRSF1B JAM3 HABP4 TIE1 TMEM200A SMIM3 FAM13C TCAF2 NAPEPLD NDC80 MRPL21 NAV3 PCDHA4 THBS2 ITGA5 FYRD1 UNG POLQ MAP2K3 SNX27 WLS KLF10 IGH ID4 MKRN1 RERG PCDHA1 KICS2 RUBCNL SRSF5 COL15A1 FZD4 SMARCD3 CIBAR1 MTA3 SMC4 CCN1 CACHD1 BIRC5 MOXD1 PDCD4 ITGA7 IQGAP2 MUC1 IL17RD H3C8 SLITRK6 TCEAL3 RGL1 SRPRB DYRK2 GNPNAT1 FBXL7 ANKRD29 SPTAN1 SKI ABI2 SORBS3 RAMP1 EXOSC7 MMP2 PALM2AKAP2 RBMS2 CASK PXYLP1 DENND3 ABCD3 SKA1 FANCL CD37 MRPS12 SH3GL2 NFAT5 CD55 MTCL3 POLE2 MAOB UBE2C CACNA1C PDK4 PCDHA2 GDPD5 SCNN1G AP1S1 EZH2 PVRIG STAU2 PCDH18 AGTR1 ERMP1 HEATR5A CAV2 NPR3 C4B_2 JAZF1 PIGU MAF TGOLN2 CCL4L2 ADGRF5 TMPO ITGBL1 CYGB CLCA2 TAF1D LPAR1 GNG11 PRRC1 CRYAB GABBR1 TEAD2 MYOCD FZD5 HBEGF FLNA CISD2 ADGRA2 GLIPR2 CYBRD1 ARL4C TPPP POGLUT1 TFB2M NPIPA3 ZNF486 PCDHGA12 ANGPTL2 DYRK3 LAMC1 MMRN1 LGI4 CTSG PACC1 ARHGAP15 HIP1 DQX1 CDS1 CEP126 SGCB CCNB2 RCSD1 DUSP1 MME KITLG CX3CR1 ZNF618 NR2F1 SYBU OPN3 SH3BGRL ZNF331 PLEKHH2 SPOCK3 STC1 KMT5B TBC1D31 CTH ALKAL2 SLC9A2 ADAM10 ZNF630 SPAG9 NBPF11 ZNF844 STAM2 CTDSPL2 ZHX3 CCN2 OPTN ZNF93 TDP1 GKAP1 LIMS2 CYSLTR1 LARP6 EFCAB11 H4C12 LRRC17 IFITM3 LY75 MAP4 TSPOAP1 CNIH4 PXK STMN1 KRAS ALDH2 SERINC1 RRAD KNSTRN GART NPR1 ZNF623 PALMD KANK2 ABI3BP SRGN TMEM132C CSF1R PCDHAC1 HNF4G SERPING1 DNAJB5 RRM2 DKC1 TGFB3 MTFR2 SFXN1 ADAMTS5 C4B TMEM98 PKDCC NLRP1 IRF8 NFIX TPX2 MAP3K8 TTC9 CRIP1 ELN PLEKHA1 DMD TUBB2A MT1M RALGPS2 MYOM2 PCP4 KLF6 SPON1 MYL9 MCRIP2 PCDHA9 PIK3CD MELK PPP1R12B GINS1 EIPR1 KCTD7 CNTN4 ABCA9 MAP1A STK25 COX7A1 POPDC2 RUMY1 EFEMP2 LAMA4 CD302 SLC16A4 DBN1 RCAN1 GIMAP4 LYZ PCDHGB1 ZSCAN16 EDIL3 SRPX CDCA5 EVI2B NBPF15 MRPL30 GIMAP5 EIF5A2 PTTG1 ABCA8 SOCS1 SERPINB4 TCAIM IPCEF1 PDZRN3 ARHGAP25 TMTC1 PNMA8A ACBD5 HPGDS P4HA1 UCK2 SORBS1 INTS8 SNRPF RSPO3 BIN1 TGM2 ARHGEF6 AIG1 HEG1 PRICKLE1 TSPAN7 LRRN4CL DLG2 MMP23B PAN3 SLC38A1 KIF2C CD2 PDGFD SYNM ESCO2 KNTC1 CEBPB MFRP RASA3 LMNA MSN CREB5 HBA2 INPP5K TK1 C12orf56 PCDHGA1 N4BP2 CDH5 BIRC6 FXYD6 BEX2 FAAH2 SP110 CCL4L1 UBE2I ADAMTS1 USP46 IQCJ-SCHIP1 MAFF CDC42EP3 RNASEK FYN RPGR ADGRF1 NID2 DNMT3A TOP2A SUPT20H FAS GPM6B ALDH1A1 TWIST2 LPIN1 SACK1H IKZF2 COL3A1 KDM6B CEMIP2 GALNT14 SYT11 COL6A2 CARD8 SEC24D MAGOHB FKBP5 MCF2L COL14A1 NRP1 TOMM40L AMY1A F10 FGL2 CH25H CCSAP SPATS2L ZWILCH DUSP10 CLEC7A KLF4 GLI3 DOCK4 CAP2 STX12 COL16A1 PRNP TIPIN ZNF121 EXOSC4 ADHFE1 TEK TXNRD1 RAD51AP1 GIMAP1-GIMAP5 ADGRL4 CCDC8 CDCA3 SEZ6L2 TAF1A PRAC1 FOSB CCT5 NPM1 ADH1A FAXDC2 NUMBL POLI BRIX1 HECTD2 ABHD2 CHRM3 NRP2 TMEM161B BIRC3 ROR1 PARVA FXYD6-FXYD2 F3 PRKAA2 PCDHGB4 RHEX LMNB1 BHMT2 EFEMP1 MAMLD1 ANKRD50 POPDC1 SEMA3G SLC2A14 PLSCR4 TCEANC2 TLR1 KCNK1 MYADM C1QC NDN CCDC107 NR4A2 MRAS NHSL1 APBB2 DTL TNRC6C SCN11A TIMP3 HLA-DRB5 SNRK RFC5 ZBTB16 MND1 PTEN HELLS STAT4 IDS AP3M2 CFLAR KCNMA1 SACK1C EIF1 PHYKPL TGFB1I1 HCK SLC25A15 CLIC2 GXYLT2 MEDAG AASS RRAS CST6 COPZ2 GLIS3 ATP5F1C BAG2 SULF1 DPY19L4 RAB7B GOLGA8B MB CHN1 ROBO4 PYM1 SLFN5 COQ2 CEP350 PTGDS TNXB ARHGEF39 LHFPL6 BHMT CTSF BCL2A1 KIF11 CDK1 BORCS7 OLFML3 FGF7 SLIT2 IMMP2L BORA EHD2 GGH GJB6 KIF15 KATNAL1 ECT2 FANCD2 JMJD1C IL16 EMCN MT1A ITIH5 RAB23 GOLGA8A PDE4A ARHGAP24 AHNAK2 SDHAF4 RAD54L SYNCRIP CCDC102B STX11 KIF20A CKAP2L RFT1 PCDHA11 KLHL28 CGNL1 PAMR1 ESPL1 PTPRN2 G2E3 PTPN21 CXCL12 TUBA1A CPPED1 EPCAM CMTM4 RGS5 SORCS1 IPO11 YOD1 ZC3H11A UTP15 PDE5A ETV4 DUT PREX1 ACTR3C GJA4 CLEC10A DENND5A LMOD1 SYNE1 TIA1 NKX3-1 CHURC1 STXBP1 MIPOL1 GNA14 ZCCHC24 FXYD1 CLEC14A UHRF1 CENPU C1R GHR CKMT1A EGR2 GLT8D2 LRCH2 CDC25A CDKN1C SPOCK1 HLA-E TSPAN18 FMOD PHF14 PI16 EPDR1 KIAA1143 PID1 RNF150 VCL COL1A2 PRIMA1 COLEC12 TRIM59 UTRN PDZRN4 VPS53 STEAP3 RALGDS SASH1 PTPRD PCDHGA4 MOSPD1 SNX1 ST8SIA1 PCDHGB5 COLGALT2 FLRT2 EGFL7 PRELP KIF26A KCNMB1 EML1 APCDD1 SIM2 INMT RAI2 IRAG1 RPSA ZFAND5 RBMS3 GBP6 NFIL3 CFAP69 BPNT1 TPI1 RPS6KA1 CRISPLD2 MYC GUCY1B1 NEGR1 OIP5 SNRPN PCDHGA3 LRFN5 PLXND1 SMTN RUMY2 PMP22 SHC2 EDEM3 UBA6 CD8A DPYSL3 ZNF681 CLDN5 HDLBP PDLIM5 MMS22L CAMSAP2 CNN3 TMEM117 NAA50 CEP55 CAVIN3 ZNF518A ABCC9 PEAK1 CD14 SMARCC1 CRK DDR2 PCDHGC4 RCN3 TPRKB INPP4B TNFAIP6 FCER1A ITGAM BLM DESI2 GPRASP1 ISLR ABRACL PCDHGC5 CALD1 RPL34 EIF1B MYCT1 KYNU PCDHGA2 GUCY1A1 PCM1 IL1R1 SOX7 DNAJB4 PPP1R9A WIPF1 AKNA MRPS35 GABARAPL1 FRK CXADR RPL23 ATM SEPTIN11 C16orf54 TACC1 SULF2 PRKG1 ADD3 TGFBR2 SRD5A3 RAB18 SLC2A1 NOTCH1 GLI2 TENT5C HSPG2 EPB41L3 ADCY4 DLL1 SOBP POU2AF2 LCLAT1 OSR2 PAPLN PCDHA3 TIMP2 ST6GALNAC6 NFKBIZ UBE2E2 NBPF8 KANK3 CPE PRICKLE2 NNMT ASF1B P3H2 DENND2A AFG1L PCDHGA6 CORO2B CDC14B RFX7 PLEKHO2
